Paper: PMC9126915
Gene lists read by software from the paper's tables and supplementary files (Rummagene). Names were converted to human gene symbols, whatever the organism studied; row order is not kept.

Column: 41467_2022_30063_MOESM3_ESM.xlsx-Figure_1h-Figure_1h; 41467_2022_30063_MOESM3_ESM.xlsx-Figure_1i-Figure_1i
Genes (84): LOXL2, IGFBP7, CLSTN1, PRSS23, MATN2, FLNB, CLIC4, PTGFRN, TGFBI, PLAUR, FLNA, CCN2, PGK1, SERPINE1, MSN, HTRA1, LTBP2, SULF1, HSPA8, LGALS1, MMRN1, COL8A1, COL4A2, CSRP1, FBN1, GDF6, SPOCK1, POSTN, CLEC14A, FAT1, BGN, HHIP, ADAMTS7, CCT7, PROCR, MMP2, ENO1, LDHA, WDR1, FBLN2, GDF15, THBS1, PKM, LTBP1, ANXA1, VCAN, NID2, FSTL1, PTPRF, SLC39A10, COL3A1, FBN2, FLRT2, ECM1, VIM, ALCAM, FERMT2, FN1, MMP1, NID1, HMCN1, SEMA3C, HSP90AA1, MFAP2, PFN1, SRPX2, SPARC, COL4A1, FBLN1, QSOX1, INHBA, TLN1, EFEMP1, LRRC17, COL18A1, ADAM10, MCAM, LAMA4, CCN1, BMP1, CCDC80, PTX3, HSPG2, LAMC1

Column: 41467_2022_30063_MOESM3_ESM.xlsx-Figure_1j-Figure_1j
Genes (32): LAMA4, LTBP2, ENO1, SERPINE1, SPARC, NID1, BGN, PTX3, COL4A2, IGFBP7, LGALS1, MMP2, FBN2, COL8A1, NID2, HSP90AA1, CCN2, COL4A1, PLAUR, LOXL2, LAMC1, MFAP2, COL3A1, CCN1, THBS1, FBLN2, MMP1, HSPG2, FN1, ADAM10, FBN1, POSTN

Column: 41467_2022_30063_MOESM3_ESM.xlsx-Figure_1j-Unnamed_1
Genes (32): VIM, VCAN, IGFBP7, PLAUR, CCN1, CCN2, FBLN2, FN1, POSTN, HSPG2, SPARC, COL4A1, THBS1, NID1, MFAP2, FBN1, SULF1, MMP1, LTBP2, MMP2, COL4A2, SERPINE1, NID2, LOXL2, COL3A1, COL8A1, LAMA4, LAMC1, LGALS1, PKM, HSP90AA1, FBN2

Column: 41467_2022_30063_MOESM3_ESM.xlsx-Sup_figure_1e-Sup_Figure_1e
Genes (2356): BTN3A3, TOM1, NRIP3, SETD6, TREM2, TBC1D9, DHX32, LILRB2, CD14, NR2F6, THG1L, PCK2, ATP5MC3, CD48, NKG7, PMP22, PVRIG, HLA-DPB1, PSMA5, STAMBP, ITGAX, MMP13, KLHL20, NPC2, CSF1, OSTM1, METTL5, CCT2, TRIM24, GAA, LETM1, DDAH1, MYH9, PLEKHO1, VCAN, MRTO4, TCEAL2, NEK9, SIPA1, PXDN, F12, TRANK1, CHRDL1, DLAT, PNPO, PLOD2, MIOS, EPN3, ACVR1B, VGLL3, DSCC1, SMPD1, SEC31A, GATA6, RARB, IPO4, KIF18A, TNS3, ZDHHC3, TTBK2, GMNN, HIBCH, RBM47, PDLIM7, EDNRB, ACTR1A, ADARB1, SOCS3, MMD, ARFIP1, EHD3, ARL6IP1, KIF18B, MXRA5, ELOVL5, ITGA4, MAP4, AMPD3, ASPN, GULP1, NSUN5, TNC, ADRM1, GUCY1A1, LCP2, NDUFA10, GLT8D2, CLEC10A, ASNS, S1PR1, MDFIC, MERTK, RGL1, CCNB1IP1, ELN, SLC25A13, PSTPIP1, SHISAL1, NPR1, HOPX, DCN, ZFP36L1, FOXJ2, ALDH1A3, EGFL7, MARCHF2, PROS1, TWIST1, CCR5, ABCD3, LXN, EMC8, LPAR4, RUVBL2, RHOG, CCNE1, CYBB, PDZRN3, KLF6, CSRP2, MAST4, CYRIA, STX11, CDCA3, PYCR1, RDX, SOX11, VASH1, CHEK2, FKBP4, THY1, TEK, SLC24A3, PDGFRL, FAS, FAM107A, AGPAT4, UBE2L6, CCL5, RAB17, F2RL1, MRPL48, TREM1, ARHGAP25, C1QTNF1, ARHGEF6, AP1M2, FSTL3, HDAC9, ZEB2, DDX10, FZD2, OLFML3, SCUBE2, EHD2, ACTC1, VEGFC, MAN1C1, STAT2, ALG8, CD164, BACH1, N4BP2L1, NFE2L3, TSPAN9, ACP5, ACTG2, TOR1AIP1, PLP1, NOTCH4, ZNF671, IGFBP4, RNASEH2A, CHD3, UTP18, PI4K2A, FAM13B, NOL7, DOK2, BLM, SRPX, INTS14, VSTM4, TSPYL2, AURKA, SLC25A38, SULF1, FLI1, RABAC1, RARRES2, ADA2, SRSF1, FRAT2, BTK, FGD6, COL6A1, ABCC9, PODXL, METTL1, POSTN, VIM, DHTKD1, KL, MRPS34, TRIL, ZNF512B, TNFRSF1A, CD209, MCM10, PRF1, NAP1L3, AACS, SNRPE, ASF1B, EID1, UCHL1, LY6E, CD320, LRPPRC, PPP3CB, PRAF2, MYO5A, BUB1, PBXIP1, GNS, CD2, NBEA, IDI1, GEM, FGF1, NAGK, PRNP, CCNO, EMG1, NARS2, SGCB, HMBS, CD72, APOL1, PLA2G15, DPAGT1, PIP5K1C, RAD51AP1, LETMD1, STAC, THBS1, TPRKB, LY86, VSIG4, DACT1, TRIP13, SMTN, SCRN1, CYP1B1, ZNF33B, SLA, MAB21L2, CFLAR, TOMM22, DNAJC9, SNED1, GPSM3, LAIR1, PHF21A, DNA2, PECAM1, KCND2, AK2, RGCC, OARD1, CFH, LHFPL2, NR4A3, FAM110B, CUL3, NUDT15, LIN7C, ROR2, GLUL, ARHGAP29, ETS1, EXPH5, LMNA, NID2, LAMB1, NEFH, DMXL2, PRPF19, APRT, FKBP10, TBC1D1, COL15A1, BRIX1, BHLHE40, RTL8A, PPT1, RNF144A, NOTCH2, CCDC86, AXL, LMOD1, NSA2, NAB2, RAB8B, FBN1, NOP14, ILK, ACAT2, SPOCK2, RECQL4, PTPN21, DOK5, DTYMK, PRRG2, ITK, GPRC5C, SH3BGRL, HSD17B8, TNFRSF1B, MRC2, ARMC9, AUNIP, SYNC, SERPING1, TLE4, MATK, NUSAP1, PLAT, LRP8, COXFA4, CHL1, PPA1, FXYD1, NT5C, PLSCR4, CPPED1, OGN, CHST2, MYH11, ZFPM2, RNASE2, SPART, PINK1, MRPS30, TACC3, SLCO2B1, PPIH, DOCK2, PTGER3, GAS2L1, TOMM40, TGFB1, DYNC2H1, POLD2, CSF2RB, LDB2, TRIB3, PSAT1, MFNG, XAF1, TLR4, C17orf75, KLF7, TTC28, LPAR1, THBS4, APOD, CDC123, LITAF, KIF23, PLA2G5, EFHD1, POLR1C, ATP10A, CREM, NECAP2, BCHE, CALB2, PCDH12, MPDZ, CTSD, ELMO3, GARRE1, BCAT1, CCDC88A, TPM2, COX11, WAS, GADD45B, ADAMTS2, CMPK1, PTPRM, MFAP4, TOB1, CHST15, EPAS1, PTGS1, BMP6, ARHGEF3, DBF4, APOE, CCR7, TMEM209, HEY2, GFUS, DOCK4, GPR171, LIMS2, SPARCL1, LUM, CCR2, GALE, SLC35A3, EFS, LOC728392, BMPR2, PTAFR, LRIG1, CYB5R3, LTBP1, ELOB, PPP1R3C, RASL11B, EBP, HERPUD1, ZSCAN16, PAXIP1, CAVIN1, FEZ1, CCNB1, HEATR3, NXN, SLC25A10, COLEC12, MRPS35, CHAF1B, C5AR1, LRRC15, NQO1, CRIP1, MRPS18B, MRPS2, KLF2, PPM1G, CCDC51, GCDH, MMP9, C1S, TPP1, CPED1, RASGRP3, ATP8B4, CD40, CITED2, ZNF195, DPT, PSMA2, SERINC1, PTPN3, CHSY1, CCR1, ST8SIA4, STMN2, PAPPA, NCALD, TNFAIP6, ADAMTS3, STON1, VAMP5, EMP1, TYROBP, WDR7, FAP, MAOB, SLC7A7, PHF1, DHCR7, COQ2, SMC4, SNX4, MAP9, ORC2, ANK2, PTGIS, ULK2, EPHA3, AHNAK, SLC35A2, ERBB3, RIN2, LST1, KATNB1, VWF, KDR, MEIS2, ISG15, PTGDS, IFI44L, CCL23, MCM7, CTSB, CCL8, GMFG, CLUH, ANGPTL4, COL1A1, IL21R, THEMIS2, SLC43A3, B3GALNT1, ZNF593, TXNDC15, TIMCC, PDLIM2, NOC4L, LHX6, DUS4L, MAP1A, MYO1F, TENM4, PKD1, PNMA2, LSP1, PRSS16, STK39, EDNRA, POP1, CYC1, PTGFR, GSTK1, CLU, FANCL, FZD4, SH3GLB1, RAMP3, FGF13, TUBB6, IL18R1, ERI2, FXYD6, NLE1, OXSM, SERPINI1, RNF114, GCAT, ABLIM3, RARRES1, RNF43, RTN1, FMO1, CCL21, POLR2H, ARL4C, NDUFV1, HCLS1, ATXN1, HDC, CPA3, NCBP1, ADAMTS9, ENPP2, GPRC5B, NFS1, NPL, CSRP1, EXOSC4, AKAP1, IDH1, BRCA1, EIF3J, GIMAP4, RFC4, ARL2BP, CXCL12, GPRASP1, S100A8, CFAP298, CLEC1A, SPARC, NOP16, FJX1, PPP1R16B, DIO2, CYBC1, KPNA2, SNRPD2, ANKRD6, ABL1, E2F8, HSPE1, GREM1, MGAT1, PUS7, MPPED2, CYCS, LEPROT, PKD2, SNAI2, PLK4, MAGED1, PPP1R12A, ENTR1, PDZD2, PPP2R3A, MEGF6, CTBP2, WIPF1, SINHCAF, ALDH3A1, DDHD2, TROAP, SMARCD3, PTHLH, NSD2, CCN2, TRPV2, RAI2, DOCK10, CBLC, CDH6, SCARA3, CPM, SPC25, ISLR, CNPY2, ICOS, DLC1, CYTH4, LRP1, MAP4K4, RHOBTB1, RECK, PSMA7, TMEM186, OLR1, LIPA, NUFIP1, SERPINE1, IGFBP5, ARID5A, GPR183, ZMIZ1, RNF130, RCAN2, PDE3A, MRPS31, NCAPG, CSF3R, FILIP1L, ITPKB, PER3, BCS1L, KAT2B, LMCD1, APBA2, COL4A2, TBX3, PPAT, HSPB8, SUPV3L1, TFEC, ARHGEF17, DAB2, PUS1, ACTN1, MNDA, HNF1A, RRP9, BCL6, C1R, CYTIP, RCBTB2, KLC1, PTPRC, CCL2, DES, ELL3, HHEX, CREB3L2, AHR, ZFP37, TTF2, IMPDH2, FANCI, FCER1G, HJURP, DUSP5, CPVL, CEBPG, TLR7, NCKAP1L, SNX10, MRPS33, CAVIN2, RORA, AFTPH, INHBA, MMP19, NCF4, CEP57, C3, ENTPD6, FNBP1L, CD52, MSMO1, CTLA4, CLIP3, SMARCD2, NIF3L1, CRISPLD2, NCF2, CD4, PEA15, CAPZB, SYT11, CHI3L2, GGCT, PTPRZ1, ARHGEF5, ENG, PIM1, JCAD, CCN5, CKS2, ARHGAP15, SWAP70, RABGGTB, PML, CENPN, OIP5, HERC5, PAPSS1, TGM2, CD180, OMD, NIT2, FAF1, MR1, RIPOR1, ICA1, TLN1, DPYSL3, NR2F1, IFIT5, PALLD, MSN, COL7A1, BCAT2, ZNF264, ACSL4, CX3CR1, APOL3, ENTPD1, RINT1, DNAJB5, PPP3CC, LAMA2, CSF2RA, PCBD1, PLCL2, PNRC1, S100A9, LIMCH1, APOC1, ERCC6L, RBMS3, RGS5, ATP10D, SS18L2, IARS1, ITGA5, LLGL2, KCNJ8, MCTP1, SPA17, COQ7, DAAM2, MRS2, GBP2, TRAP1, COL1A2, ANXA6, ITGBL1, TERF2IP, FSTL1, HSPA9, WDR18, GASK1B, EVA1B, NOVA1, KIF2C, OBSL1, ERG, MXRA7, PDZRN4, FOLR2, TTK, COQ8A, PDE1A, CHEK1, CDH2, GSS, GZMK, CSGALNACT1, OSBPL1A, HLA-DRA, TRPS1, BTN2A2, VCAM1, RANBP1, CPE, CLNS1A, THBS2, PIGL, KIF22, KCNMB1, HPGDS, STX12, TRIM22, LARP6, TIAM1, PJA1, TRO, NEK7, MYOF, STK17A, LMO3, CCDC69, RRM2, YRDC, SSBP2, AGTR1, GPM6B, LAT2, DNPH1, CTSC, TUFM, PLCL1, GALNT3, NDUFAB1, ATP5ME, PDGFA, EPB41L4B, COL10A1, FPR3, CNN1, ADAM8, WDR74, SETBP1, FRY, IGFLR1, NRP2, AMD1, CRIP2, ZNF211, CALD1, HCFC1R1, TCEA2, RCAN1, COQ3, EFNA4, MYOT, TGFBR2, FCGR3B, PAFAH1B3, BPGM, PLOD1, SFRP4, PDCD2, DTX3, CSGALNACT2, NFKBIA, VPS39, CAVIN3, JAK1, ASL, EPYC, TIMM9, BASP1, HDGFL3, ADM, MAPRE2, AHCTF1, MRPL4, ATAD5, AEBP1, ZNF365, TSPAN2, WDR43, ICAM2, ITGB5, METAP1, PALMD, FASTKD4, KIF4A, P2RX7, WDR19, IRAG2, TLR2, HIGD2A, COTL1, CD34, USP11, SLC1A3, KLF12, SOBP, ATP6V1B2, KANK3, ZSCAN18, CCN4, SERPINF1, CD37, CEP70, POLR2I, PSAP, POLR1G, TUSC2, PKIA, CYTH1, ACTL6A, ITGB2, CDC25C, RAB31, OLFML2A, SNTB2, KIF15, PLS3, ZNF202, CCL4, GLRB, FBXL2, DNAJC2, MAPK10, FBLN1, FYB1, ITGA1, CD84, EIF6, OPTN, CYLD, TCF7L1, P4HTM, EPRS1, RGS10, PIEZO2, SCG2, CDKN1C, RHOB, LAMB2, AHNAK2, BZW2, CDH1, FST, IGF1, LPXN, CDK17, MYL9, VEGFB, HIP1R, APTX, PRPF40A, CKS1B, TMEM177, CD1C, POPDC2, WWC3, FH, SH3BP5, ELMO2, COL14A1, STAT5A, F8, SLIT2, UQCRC2, ST3GAL5, PCOLCE, SELE, BMP1, TFB1M, PBK, LSM12, FAT4, EEF1E1, GNAL, YARS2, CDH5, CAP2, PHC1, NEK2, MXRA8, SLC16A7, COL8A2, SLC37A4, TCF4, IGSF6, LSM3, CCT8, PLAU, TFE3, CHFR, MAMLD1, MCL1, NREP, WWTR1, CIDEC, PARVA, CCL18, TJP3, FBXO46, PRDX2, COX7C, AKR1B1, HPRT1, COA4, DLD, CCL13, C1orf216, ITSN1, AIFM1, RAN, PEX1, C11orf68, CSF1R, SRSF10, PRKAR2B, RNF24, UST, IKZF1, VAMP1, AKAP13, RPP40, COX6A1, FGF2, PSMG1, DYSF, NAP1L2, PRMT3, DNPEP, SUSD5, EIF2AK1, PAFAH1B1, MANSC1, SLFN12, EZH2, STRADA, HADH, EVI2A, KIDINS220, CDH11, ADAMTS1, SOX17, AQP9, NOX4, MTX2, SASH1, ADH1B, FAM89B, CC2D1A, SLC27A2, CRTAM, LMO4, NR1H3, CLEC11A, RHOQ, HLA-DQB1, SLC31A2, VSIG10, KCTD12, KIF5C, CTH, BST2, MARF1, EXOSC7, SFPQ, SLC22A4, GAR1, ESPL1, CDC25A, HGSNAT, COL5A2, NID1, FEN1, CDCA8, HMGCR, SRRT, DNTTIP2, CUL4A, AURKB, AP1S1, CEP15, VAPB, SLCO3A1, DPYSL2, DCHS1, RRS1, PRPS2, MARCHF1, ADORA3, IL1R1, MS4A4A, SIGLEC1, SLC2A10, EPS8L2, TSPAN4, IFI44, PDGFRA, SSPN, SPI1, CLIC2, TMEM109, RASGRP2, RBP1, ZDHHC17, ZNF516, AIMP2, COPZ2, HSD17B10, NXPE3, IL6, SRD5A1, SERPINB2, MRPS22, RACGAP1, CRCP, ABCA1, PTN, P2RY13, MFAP5, MFAP2, MEIS1, LMO2, CXCR4, THAP4, GFPT1, LILRB1, ZNF787, CCNB2, FERMT2, CLEC4A, TRIB2, ITGA7, SPAG1, FCGR2C, TRMT13, SLC38A6, SOCS5, MRPL12, TPBG, TMEM97, SASH3, PHB1, MACROD1, COX5B, BORA, OPA1, LRRC17, TJP2, CTSO, ST8SIA1, COL6A3, RIPOR2, THBD, ZNF165, NAE1, AKT3, FYN, UCP2, PTMS, EHD1, ID1, PDK4, NINJ1, EGFL6, NDUFA3, SNRK, TSC22D3, GSN, ADRB2, ABHD10, ENOPH1, ZCCHC24, PTK7, HSD11B1, TRAF3IP3, PDSS1, HMMR, PVR, MT1M, EDIL3, CBX7, NDUFS7, NES, LYVE1, BDH1, EML1, A2M, FGFR1, PARPBP, MT1E, FZD1, SELPLG, MLX, BAALC, CD86, TFPI2, LOXL1, STX2, ENOX1, NDST1, VCL, DIP2C, LSM5, RPUSD2, ICAM1, ZYX, CD74, UQCR11, COX7A2, DDX56, ADAM19, MELK, CRYBG3, SAMHD1, GLI2, CD200, PLA2G12A, CALCRL, RELB, DENND5A, PMPCB, HOXB5, CHRD, TNFSF4, TMEM100, ORC6, MAGI2, PA2G4, TMA7, PCDH9, NPM1, HMOX1, CXCL13, SLC20A1, TACO1, CADM1, SACS, S100PBP, MOXD1, FLNC, JTB, LAD1, PIK3IP1, IL10RA, SNN, SLC5A6, PPA2, PDLIM5, TSPYL5, GABARAP, SIDT2, TNFAIP2, ZNF175, PIK3CA, TPM4, FAM114A1, TNS1, MDH2, CDK1, FBXL5, SGK1, GYPC, CALHM2, AKAP12, JAM3, VAV1, DDX1, PDHA1, IVD, ATP1A2, NDUFAF4, TOMM34, TGFB3, HERC1, NANS, SLIT3, MCUB, FKBP15, TSFM, RTL8C, SPRY1, LPL, GJA4, MAGED2, MINDY2, MS4A1, SLC15A3, DPM1, MRPL15, TOP2A, G0S2, CD1D, COL21A1, PNMA1, TRAM2, RAD54L, ESRRA, MLLT11, FADS3, CHKA, KCMF1, COL8A1, CDT1, PDGFC, CCT5, HSPB2, CXCL9, EHBP1L1, PRKD1, LANCL2, GGH, TMEM43, ZBTB20, SPR, FCGR2A, MMP14, ODC1, KERA, PLEK, GLB1L2, CLIC4, HTRA1, MRC1, COL3A1, CHN1, COL6A2, WBP1L, ITM2A, NOC2L, MCM3, ELMO1, IL16, ANXA1, COL18A1, SYNE1, MEOX1, PALM, CPQ, HOMER3, MCCC2, HOXB2, GZMA, RPIA, RUVBL1, OGFRL1, BTG1, CEBPZ, TPD52, PSME3, WDR77, SNRPF, RPA3, PDGFD, TLR1, VAMP2, ATP5PD, CCL19, GPX3, FN1, ASAP3, SOX18, TIMP2, HIP1, ACOX1, HSD17B14, TENM3, CDC20, LAMC1, PLAAT4, PTTG1, PGAP2, MRPL22, CSTA, CS, SOAT1, PLA2G4C, DCTPP1, GFPT2, STIL, NAA15, ECM2, COL4A1, SEC14L1, WNT2, ST3GAL6, GALNT7, LARS2, TINF2, UNG, CLEC7A, CPAP, HSPG2, C3AR1, PDE4B, ZSWIM8, LGALS1, HDAC2, COX7A2L, CBR4, LCP1, SGCD, OLFML1, PRELP, BEX4, ENDOG, LEF1, KIF11, CARD8, GUF1, PLXNC1, LTB, ECM1, SLC35G2, NIP7, PDGFRB, S100A4, STX7, DDX11, FANCF, MIS18A, CTPS2, FASTKD2, NUP43, STK10, CSPG4, ANXA5, PTBP1, PCSK5, ALOX5, HCFC2, SIRPA, CLEC2B, ABHD11, HAS2, HEY1, OLFML2B, HIF1A, WRAP73, IGFBP3, ITGAL, TMEM62, AHCY, DBN1, UCHL5, KCNS3, BACE1, GRAMD1B, IGFBP6, FHL5, PLN, TMX4, THNSL1, LILRB4, GNG11, MAL, IL18RAP, RASA3, ADK, FHOD3, LAMA5, RNPS1, DMD, GRK5, ATP2B4, RSAD2, PJA2, TPX2, ARHGEF40, C1QB, ZC3H15, TRA2B, HTATIP2, C14orf132, FKBP5, SCRIB, TCERG1, SELL, RRM1, IL7R, TOMM20, OAZ2, MARCKSL1, PRKCH, TOPBP1, EVI2B, RRAGA, BNC2, RFC3, CCN1, GLIPR1, MYO5C, RAC2, ANTXR1, RPS6KA2, MMRN1, GPX7, DEPP1, PRCP, GHR, RCN3, SELP, TXN, ROBO1, PLAUR, SNAI1, RLIG1, U2SURP, KIAA0930, FOSL2, CMKLR1, AQP1, APOBEC3G, CCDC92, PRKCB, ZNF304, GNAI2, SLC2A5, KIT, CRLF1, COMP, COL5A3, CHAF1A, CTSF, ALOX5AP, IMMT, ARID5B, WASF3, MCOLN1, HSPA6, CCDC102B, DUSP7, COASY, FKBP1B, ANGPT1, CCNE2, GINS2, RGS16, TIPIN, RNASE6, NRP1, ATAD3A, POLE2, HNRNPAB, EBAG9, STOML2, SH2B3, CDK7, EOGT, LGMN, EFEMP1, GTF2F2, ACTA2, AUH, ABI3BP, CDC23, RAMP1, ROR1, PPP1R12B, RBPMS, IFIT1, DRAM1, ANGPT2, COL11A1, IL1RN, IQSEC1, MMACHC, TCN2, GPSM2, GNLY, TBX2, FGL2, EIF3B, ZNF329, MSC, ZNF552, TWSG1, SCLY, BBS9, CDR2L, HBB, SSH1, ORC4, NAT10, IRAK3, RGS1, PTGES3, PXDC1, SPAG5, MAP3K8, DERA, NIBAN1, PIMREG, NOL11, PIK3CD, CCNC, HSPB1, RGS4, TMEM204, ADCY9, HNF1B, LTBP2, FLNA, RASSF2, PCDH17, COIL, CDC6, IL6R, TUSC3, FNBP1, KARS1, SFRP1, EFEMP2, SNRPA, PCOLCE2, DDR2, PDLIM4, ZNF415, CD93, APBB1, MRPL17, NUP85, PKIG, STX3, KLF9, UQCRC1, LRP12, INTS7, RAB38, LOXL2, RFTN1, IL6ST, OSMR, HDGF, DHX15, SCN7A, KCNN3, TRIAP1, LBH, LRRC8D, CASQ2, HS3ST2, SHC1, SPP1, LRRC8B, CHST3, MYH10, SUV39H2, STARD13, TXNIP, SVIL, SPSB1, PHLDA3, NINL, RAD50, UMPS, KCNAB2, PARVB, DUSP1, TM6SF1, GPNMB, SRPX2, SDC3, STAB1, PAM, SERBP1, NUP37, FXN, BHLHE41, APLNR, SAMSN1, CTSK, ITGAM, NR3C1, TACC1, BNIP3L, PLK1, PCCB, AMIGO2, EXOSC5, ITPR1, HLX, ARHGAP1, TIMM13, ZBTB16, CEP55, RRAGC, MMP11, HCAR3, SERP1, AP2M1, NLGN4X, GLO1, DNAJA3, RASIP1, CEBPB, TFAM, DAZAP1, NUPR1, NUAK1, AIF1, BNIP3, GSTM5, NFKBIE, PLA2G7, EMILIN1, SP110, COL5A1, HCK, MAPKAPK5, RNF146, MAP7, BICC1, LILRA6, MEF2A, SNRPA1, TMEM255A, LAMP5, GRP, CDIP1, TRAPPC6A, NUCLEOLIN, SLAMF8, MRPL39, CD3E, CHST12, TRPC1, BHMT2, FOSB, THOC7, PABPC3, OAS2, BCL2L2, GJA1, URI1, FBLN2, MYLK, BCL2A1, KCNE4, IL2RB, DIRAS3, PLTP, BMERB1, GRN, FCGR2B, MARCO, NDUFA7, GRPEL1, SNX3, FAAH, PEX13, GPR137B, PLVAP, TUBA1A, CD69, CDH13, GAS1, TPMT, SGCE, HSPD1, UNC5B, TDO2, COX7B, PTCD3, EMCN, ZNF362, PRC1, NPR3, HNRNPA2B1, HSPB7, TMEM45A, POLD1, RHOH, S100A12, IL2RA, NDN, MTIF2, ZMAT3, CAND2, TFB2M, GEMIN6, PMM2, CSE1L, NFIL3, KCND3, STAT1, SIGLEC7, SMARCA1, EIF1AX, GABARAPL1, UTRN, CSNK2A2, CENPF, SYNPO, ID4, CCL7, SVEP1, PRRX1, TRMT61B, CFI, FPR1, MAN2B1, ADAP2, HOOK1, GAB2, FNDC3B, CDC42EP3, FGF7, TRIM10, ABHD4, INTS13, POLR3E, SH3PXD2A, NEIL3, RASGRP1, PLA1A, C7, RGS19, NCAPG2, CILP, CALU, VDAC1, DENND3, FCHSD2, ORC5, LPAR6, SRPK1, MTPAP, DDX49, CHIT1, PCDH7, LMNB1, FMNL1, PDXDC1, SLC27A3, DENR, MAGEH1, MS4A2, MPP1, LAPTM5, UBE2C, MAP1B, SALL2, IDS, ZNF423, PLD3, CHI3L1, AATF, WDR91, NINJ2, URB2, SP100, NGFR, SUN2, DARS2, MKRN1, EMP3, SERPINB9, PAICS, USP10, HS3ST3A1, LSM4, TMEM41B, C1QTNF3, SYNM, RUNX3, FMO2, SLC1A5, SIRT5, ALDH7A1, CRYAB, COQ9, CYB5R1, GART, SEMA4A, DCXR, CD81, WDR47, GM2A, TPSAB1, HDAC1, MS4A6A, PILRA, PTX3, EYA2, FBLN5, STAT4, NTAN1, PELO, SRSF3, NFATC4, FZD7, CENPA, TMEM131L, FCER1A, SLC25A15, VKORC1, ELAVL1, PDCD5, IFI16, SPOCK1, BSPRY, CERK, RASL12, TKT, RAI14, CXCL10, PLCG2, CMAS, MFSD1, NAV3, IFRD2, PTPN7, STC1, PHB2, EVL, LSR, WSB1, TLR5, NME1, GBP1, HTR2A, HSPA12A, ACVR1, CD83, CLDN5, PTRH2, CCT7, TNFAIP3, GPR65, DUS1L, MARCKS, LRRC32, FHL1, MIPEP, TIE1, MMRN2, CYP7B1, WDR12, NCKIPSD, BICD2, ABCA8, HYAL2, DOK3, THSD7A, FBL, HEG1, IGFBP7, RGS3, TFPI, CD59, ARHGAP24, CHST1, PMPCA, PRR16, HTR2B, POLDIP2, EPB41L3, IFITM2, HLA-DMB, TGFB1I1, YEATS4, RPP38, GSPT1, MRPL13, RIOX2, RBPJ, FAM174C, DHCR24, RPL18, BCCIP, COX7A1, HSDL2, PCLAF, ZWINT, LY96, ATR, GAS7, DKK2, MYO19, FBXL7, UBIAD1, THEM6, ACP6, E2F1, FPR2, AP1AR, CPSF6, SCRG1, HSD17B6, MMP2, CELSR3, BUD23, NNMT, SKI, PEG3, LDOC1, BMAL1, SNRPC, SV2A, LYST, SPHK1, MACROH2A1, ITGAV, CYBRD1, SLC2A3, ZNF331, IPO7, KIFC1, GPC1, FLII, SRP9, BAG2, TWF1, GCSH, CKAP2, SYNDIG1, PDE5A, GINS1, CD163, GOT2, RRP15, DNAJB4, RASSF4, SYNJ1, MT1X, CXCR2, QKI, EI24, F2R, BGN, SHFL, CORO1A, COA3, CRTC3, PSRC1, HIVEP2, FKBP1A, SPON1, FSCN1, KANK2, GIMAP6, FRMD4A, YPEL5, IFIT3, GOT1, GPR4, SCPEP1, TMEM140, TRPC6, TGFBR3, BUB1B, MRPS17, OVOL2, MPST, MACF1, FKBP14, HSD17B4, UQCRQ, TK1, RMI1, CD300A, NOP2, MAFB, TMEM127, TSEN2, PPP2R1B, ARRB2, CNN3, DSE, KRT18, CCDC59, MRPL9, HSD17B12, GMEB2, PBX3, PLEKHO2, POU6F1, MGP, EHHADH, GUCY1B1, PROSER1, CCT6A, UVRAG, NUP107, MX1, GJC1, PDPN, PITX1, NPRL2, MYCT1, LTBP3, F13A1, FGR, PCNA, CLEC5A, SFXN3, IL17RB, MN1, GZMH, GALNS, NDUFB6, MITF, TBCE, FAM50B, ENO2, MT2A, MRPS15, FAM120A, GSDME, ZFHX4, BIRC5, MAZ, ATP8B2, MCCC1, MFGE8, ZNF532, ATP5MC1, ERBB2, POLRMT, DVL3, SDC2, EGR3, TBC1D2B, ZBED2, BACH2, LOX, MSR1, PIP4K2A, SORD, INHBB, THAP10, OLA1, FAM169A, EXOSC8, S100B, LHFPL6, ZNHIT3, CLIP4, KIF26B, EXO1, RIT1, TMX2, NHP2, GNA12, C1orf54, LSG1, FOXO1, SEMA4C, RGS2, RBBP7, MAF, CCDC28B, CD53, GNA15, ADAM28, ATIC, CAV1, NDUFA2, VNN2, FAM131A, NADSYN1, PAMR1, LPP, PGM5, SMS, ADAM12, EPHA1, DNM1, APEH, GMPS, TEX10, PHTF2, FMOD, JAM2, EIF3M, ATP8A2, SNRPG, ARMCX2, CDH19, SHMT2, LRRC59, ARHGAP6, RAB23, DEGS1, ITIH5, AOC3, SAMD4A, BLVRA, STOM, ENPEP, DCSTAMP, MAP7D1, CHST11, ACP1, NPTX1, GTF2IRD1, CD36, C1QA, MATN3, APBB1IP, SRGN, HLA-DMA, WWC1, RECQL, PFKFB3, TIMM8A, DDX28, TYMP, RBMS1, CENPE, KYNU, NOTCH3, PNMA8A, HOXB9, DDX52, RRAS, TECR, RRAD, ARHGDIB, PLXND1, MX2, LAMA4, ACSM3, PLXDC1, ZNF467, COX5A, GPR161, RNF19A, IFFO1, CBX6, GAL3ST4, NUP54, PAWR, TIMP3, IL17RA, ADAMTS5, WDR4, ABCE1, TAGLN, NISCH, MTCH2, DKK3, HLA-DPA1, ARMCX1, SDS, DHFR, TMBIM6, MPRIP, ANGPTL2, TMEM47, MRPL3, IARS2, PRMT2, CEBPD, TPST1, POP7, ITGB3BP, SYDE1, STARD7, UTP14A, NKX3-2, PTPN22, KCNMA1, PPM1F, UGCG, VAT1, MEST, COL16A1, ZFP36, TMEM267, MEF2C, FABP4, CTIF, HSPB6, VPS35L, RABEPK, CNTNAP1, SSB, KIRREL1, SH2D4A, RAB40B, ITM2B, SLC35D2, ALG3, CHRNA3, ELK3, SERPINH1, LAP3, SULT2B1, REPIN1, FGD2, CFD, DZIP1, DCLK1, FHL3, SIGMAR1, FCN1, RAD51, OLFM1, RRAGD, LBR, SPINT2, CHST7, MMP15, LILRB5, QTMAN, PTGS2, ROCK1, DAPK1, MRPL58, RRP1, LCMT1, GRHL2, THBS3, ENOSF1, TIMP1, UCHL3, MAD2L1, DYRK3, NUP62CL, MEOX2, DPYD, FAM168A, FAM162A, NDUFS3, SEMA3G, MKNK1, EGR2, COXFA4L2, BRCC3, CAAP1, RNASE1, TMEM33, TOM1L1, CAV2, PDLIM3, TPST2, CCNA2, CD248, RBFOX2, ETFB, POLR1D, GLI3, HMGB2, MRPL16, DIXDC1, PRSS23

Column: 41467_2022_30063_MOESM3_ESM.xlsx-Sup_figure_2h-Unnamed_1
Genes (19): HSPA8, FLNB, ANXA1, WDR1, CSRP1, LGALS1, PKM, HSP90AA1, PFN1, VIM, ENO1, LDHA, FERMT2, CCT7, FLNA, CLIC4, MSN, TLN1, PGK1

Column: 41467_2022_30063_MOESM3_ESM.xlsx-Sup_figure_2h-Unnamed_6
Genes (13): PKM, LDHA, PGK1, FLNA, CLIC4, WDR1, ANXA1, MSN, ENO1, HSPA8, FLNB, HSP90AA1, VIM

Column: 41467_2022_30063_MOESM3_ESM.xlsx-Sup_figure_2h-Unnamed_7
Genes (14): HSP90AA1, CSRP1, HSPA8, LGALS1, FLNA, PGK1, ENO1, FERMT2, TLN1, PKM, CCT7, ANXA1, MSN, PFN1
